Paper: PMC7809035
Source: Rummagene, which extracts columns of genes from supplementary tables. Genes are given as human symbols even where the study used another organism, and not in the table's order.

Column: 41398_2020_1175_MOESM2_ESM.xlsx-SupplementaryTable3-Gene
Caption: microglial modules were all robust: the component genes of each module (see Supplementary Table **4**)  Supplementary table 4
Genes (1390): UBE2L6 EHD1 CASP4 NLRC5 PABPC1 KSR1 CALR MVB12A RRP8 BCL6 MAN2B1 DNPEP MAP3K11 CCDC88B NKX6-2 DDB2 CC2D1B SIGIRR CNN2 IGFLR1 OTOS CAST HNRNPF ZFP36L1 RHOG MED30 DHRS13 PTTG1IP NATD1 SLC43A3 KHNYN AEBP1 MSN STC1 RRBP1 C8orf58 ISG20 LST1 NDUFAF8 HIF1A HLA-B SLC19A3 HMOX1 PGAM2 CFI MAP2K3 ORAI3 FBXO30 PDPN H4C15 GBP1 SLC35D2 SSR4 CARD16 SLC52A2 SIGLEC10 SEMA4C PHC2 RILPL2 TP53 APBB1IP CDKN1C TRIM25 ALG12 OSGIN1 C1QTNF1 HGF WASF2 UAP1L1 SLC25A43 FCHSD1 SGTA RUBCNL FGF2 CHD4 RALGDS PEA15 PKN3 DNAJC1 RNASET2 ZFP36 COL4A1 VIM TRNAU1AP CLU GJA4 ZNF652 RNF135 BRMS1 AAR2 C1orf54 NXT1 PPP1R14B MAMDC4 SMIM3 PSTPIP1 FCGRT ARHGAP27 SPSB1 TSPAN4 IRAK4 KCNMA1 MAP4K1 OGFRL1 STAB1 LYL1 EBF4 DCXR TSPAN14 PHACTR4 POLR2L HPN MAPK1IP1L PARP12 CDC42EP5 PLOD1 PXN DTX3L RAMP1 NXN SH3TC1 ABHD4 GPR4 CCDC9 CHI3L1 MYOF LONRF3 HSPB8 ARHGAP4 MTFP1 IFRD1 MMRN2 RNF144B FAM53B WBP1L BAG3 S100A16 PCOLCE STX10 LYAR MYD88 APOL1 LHFPL6 RHOC TMEM54 HLA-DPB1 CD68 GPANK1 CCNK TBXAS1 CRTC2 PPIF MATN2 IL27RA BNIP2 IFNGR1 H2AC6 B2M COL27A1 OGG1 RELL1 PLOD2 SSR3 DAD1 PGGHG TRIM47 PRSS23 CDC26 TYROBP IFNAR2 SLC4A2 NFKB2 SERF2 TRADD MUC1 BCL6B RPL22L1 HSD17B10 MACF1 LY96 ACADVL C1orf198 VPS37B RNF114 CRISPLD2 CPVL CD99 EIF4G1 PLP2 PRR14 METTL25B TMEM50A PALLD CYTH4 MTHFS RIT1 IFITM3 KLHL21 EVA1B GLA NRM CMC4 DHRS4 HLA-DPA1 PLXNB3 S100A9 RBBP7 PTP4A3 RPL29 NFKB1 ELOVL5 HPS5 LPP AIF1 CDC42SE1 CMTM3 CASP7 TEAD3 EPS8 GNG11 BGN FCGR2A GNS TMEM41A ECI1 TSR3 NME2 TM9SF1 ALOX5AP FGFR1 SPP1 ACVRL1 CD74 ERF MOB3A HELZ2 ATG4A ARID3A C2orf68 AP3B1 C9orf78 VWF SLC1A5 STX2 TMEM115 TGIF1 IL18 KCTD3 CCNG1 THEMIS2 TMEM140 RAB32 HLA-C GYPC AIDA ORMDL2 LLGL2 SNAP23 HAVCR2 PIR FBL EMCN IRF5 SP100 TMC8 NEDD9 CHD7 MAP3K6 GRAMD1A HSD3B7 TMEM109 SPATA13 TNIP2 ORAI1 FAM89A YAP1 LITAF CENPB RAB20 PDE9A BRD4 LY86 ITGA10 TMEM51 PRR5 RPS27L SLC1A7 CYP27A1 XKR8 NTRK3 STK10 REEP4 S100A8 GIMAP4 PTBP1 NCF4 ANO6 PFN1 DENND4A MAP3K8 PARP9 NAALADL1 GEM ZNF274 GTPBP2 ZBED1 TRIM28 ANAPC11 GYG2 MYO7A P3H1 DYNLT1 CEMIP2 MAPK4 RAB43 CTSC YBX1 LGALS3BP PTH1R LSM2 LACTB SAT1 HSPA1A PPP2R3B CSF3 ARHGAP29 ZFAND6 H2BC5 MOB3C KDELR2 RPS9 TMEM258 BST2 RPL13 PNRC1 TRAM1 H1-2 CALCOCO2 GMPR B4GALT1 DTNA SLC11A1 AGTRAP S100A11 EFNA1 POLR1H ABHD5 RING1 CCDC50 P4HB HIPK3 IRF7 NDRG1 CDKN2A EDEM2 JUNB RPS25 MAPRE1 SOX7 SFT2D1 LDLR YTHDF1 CCDC167 HEYL RACK1 CD14 ACTL6A FSTL1 MS4A6A MKNK2 C4B HNRNPC HLA-DRB1 CHSY1 CHMP4A MARK3 PHLDA3 DUSP23 SYS1 PAQR4 BTN3A2 TRIM14 NMB SEMA3F DMPK GBP2 NFATC4 FSTL3 CD300A RPS11 ROM1 LTBR PGAP6 PGCKA1 LCA5 TMEM259 SCARB1 ADM5 CRIP2 SMG6 CHPT1 VGLL4 H4C14 HCK CXCL2 TTC38 PPP1R13L SHB TTC7A PIM1 DDAH2 RPS15A H2AC19 TMEM176B SLA NFKBIA TCEAL9 PKN1 GGA1 RPS10 CDH23 DCAF5 KRTCAP2 ITPR3 LAMC1 ANOS1 SAP30L MS4A7 SPARC IL33R NCF1 PPP1R16A PSRC1 APLNR KCNN3 VWA5A SLCO4A1 HLA-A ARFGAP3 LMO2 CYB5B PPP4C RPN2 HSPG2 RNASE2 KIAA2013 SLC52A3 SLC25A39 ANGPT2 RPLP2 KLF7 FCER1G CHST12 SLC29A3 CRYAB ST6GAL1 RAB3IL1 MLKL NUP98 MTA1 CP TAPBP CD4 GALNT10 C3 MTHFD2 SLC35A4 EMP1 SPACDR ITGA5 FADD GABRE ARPC1B ACKR1 STYXL1 TMEM35B ARHGEF10 KRI1 NPC2 GRN DTX2 IL18BP SPTSSA SLC3A2 RAMP3 HSBP1L1 TNFRSF12A RGS19 UXT TNIP1 PODXL RHOB CDH5 GTF3C6 SPPL2A NUMA1 S100A6 WDR81 ARHGAP45 PRKX MRPL51 BTG1 F11R TYMP GTF3C5 SAMHD1 RASL12 XRN2 ARHGAP22 RPL10 PHB1 UGDH FAM20C PERP ADD1 DEPP1 TRIP10 GUCD1 ASCC3 PSME4 FGD2 CDKN1A FZD9 PLD4 MGST1 SLC25A37 CDK4 BIN1 LPCAT1 BAZ1A CEP70 PELI1 ARRDC2 BACE2 CLN3 SNRPG TAB2 MAFK COMMD6 DERA SHMT1 CDC42EP2 TRMT10B HCST DTYMK C11orf96 EIF3G DONSON CKLF H3-3B OST4 RAP1B ZFP36L2 SEC11C CD55 TMEM150A S1PR3 TRA2A CFH CBFB HLA-E NOS3 CLK3 TINF2 LTBP3 ETNK2 CNPY3 C1S BET1L LRMDA CNN3 MFAP3L GNAI2 LGALS9 NRP1 IFITM2 PDE4B PDLIM4 NRP2 PSMB8 SLC7A2 SHARPIN PATL1 BMP1 ALOX5 ADORA3 FYN CACFD1 HAPLN2 UIMC1 COA4 STAT5A SCIN MED11 PTDSS2 TMEM43 CALU RPL18 TMT1B ADAP2 OXTR GNG5 HS1BP3 HLA-DRB5 RPS27 HEXD CD163 HBEGF DOCK6 SYNM VASP FGR MGST2 PSME1 MTA2 ASAP3 FKBP15 SNX33 CASP6 MIDEAS IER3 FHOD1 SERPINA3 HERC4 ARHGAP9 DLG5 NFE2L2 POLDIP3 DCN MCM5 MYL6 GLIS2 ATPAF2 RPS2 TM4SF1 IL3RA TSPAN31 FOXF1 LAP3 H2BC21 SEC61A1 CAPG LRP10 CSF2RA CREM NUDT5 RPS7 SNX9 SPG21 GBP4 GADD45A SMPD1 RPS18 SELENOS ZIC1 FLNA ECSCR TXLNA IRF9 DPYSL3 MYO1F FIP1L1 SIK1 SAP30 TRPS1 IL17RA CTTN NFATC1 SYDE1 S100A10 EHD4 COTL1 C8orf82 KCNE4 RBM6 PALD1 FAM120C ACSF2 VASN AFF4 ZNF410 TFE3 C1QTNF5 NINJ1 PLXNA3 SERPINB1 CORO1B ADCY4 ATL3 TRIM4 BRAT1 DPF2 GTF2A2 LRCH4 MUTYH LGALS3 PTPN6 CAMTA1 RPS17 SLC39A8 SMURF2 CHST6 WDR45 NT5DC2 LRRC3B SFMBT2 SH3GLB1 RPS24 AKNA RHBDF1 STK17A STOM PNPLA8 SP110 CYBC1 GADD45B MAOB VAMP5 ADAT3 MT1M TMBIM4 RPL12 PYCR1 PTPN9 VSIR CRACR2B SPI1 TMEM164 F3 RPS19 RNPEPL1 ZNF790 TAP2 UBTD1 CYSTM1 FYB1 CIAO2B PIGA TRABD RNF19A DERL2 DAB2 TJP2 LILRB4 RPL14 KPNB1 LMAN2L IL10RB NIBAN2 ZNF581 FGF11 PDLIM2 SERTAD1 DUSP9 AKT1S1 PNRC2 CXCL16 CTSD CACHD1 FCGR3A BOC TPRA1 SLC44A3 PRXL2C PLEKHG2 ITGB2 GALNT15 EEF1D ADORA2B BCCIP TPST1 SERTAD3 RALGAPA2 WDR1 CCDC88C LRRC42 ITPRIPL2 RASSF1 CUL4A RHOD IER2 YKT6 STT3A APOL3 TMEM147 TNFRSF10B STING1 LCP1 INSR CD44 MYL12A IFRD2 TEAD2 STARD8 PARP14 ZNFX1 FLT3LG TRAF3IP2 SCARF1 PROS1 RADIL EMILIN1 MLEC SAMD4A RPL22 RGS1 MICALL2 LAMTOR4 ZNF207 METTL16 ITGAX NAMPT HLA-F GATAD2A CD59 DPP7 FGFRL1 ADGRL4 NOTCH4 PGPEP1 DLL4 B4GALNT4 GNL3L IL15RA CD63 PDGFA LEF1 PSMB1 LAT2 JMJD6 ITGA6 NECAP2 ATN1 SPSB2 VAMP8 TIPE2 CLDN5 PRAM1 PTPN1 SH3BGRL3 SQOR ADAMTS1 NECTIN2 SEC13 C4A TBC1D1 TLN1 ANGPTL4 WAS PLEKHG1 GJC2 EPHA2 BHMT2 BAX ICAM1 RPS12 TUBA1C CLEC2B RPL13A GALNT2 GPNMB FLT1 CD58 AKAP10 LMOD1 IRAK1 MT2A ELOVL7 EIF2S2 FES IL4R GMFG SYT17 ARHGDIB PLXND1 PKNOX1 USP39 LZTS2 CD151 TAP1 TEP1 ZNF703 RPS5 FAAP20 SLC9A9 RPS13 SWI5 GNLY CLIC4 FAS MINK1 AATF EMP3 ITPKC VAV2 CSTB NDOR1 TPT1 HSD17B7 ITSN1 MAFF HDAC7 SLC7A5 GYG1 ENTREP1 EHD2 EIF4A1 BRI3 WIPF1 STAC3 FKBP5 CDK2 EEF1G SSH3 SELENOM IGFBP7 SLCO2B1 FN1 MCM3 C1orf162 FNTA SNRNP70 COL18A1 UPF1 FXYD3 MINDY2 PRDX1 SLC2A5 CLIC1 IL13RA1 RGL2 MAD2L2 UCP2 ARID5A UBXN2A ZNF121 IST1 LRRC32 RPS3 SCAMP2 VKORC1 P4HA1 EMC8 HAMP AFF1 GCK GSDMD CAPS NEK6 IDH1 LYN ATOH8 MPDU1 TCIRG1 TNFRSF1A MT1X PFKFB3 IMPA2 IL1R1 PML TGFBR3 RBMS2 MVP LMAN1 ABCD1 SUSD6 FBXW4 DST GNA14 HAT1 NR1H3 POMT2 RBPMS RGL3 DHX9 AGER NRN1L ZNF394 PLIN2 SBNO2 RPS16 COL4A2 SSR2 CRELD2 SPR PLIN3 FRMD8 ACOT9 PLSCR1 SEC61B CCNL1 SHISA5 ZMAT5 ACTA2 RPS6 TBC1D2B PLCE1 PRMT2IP HVCN1 SCARA3 GPR35 C1QA PAGR1 LPAR6 EFNB1 RPL23A ATP11A PTPN12 CASP2 KCNJ8 DNAAF5 CSF1 RGS10 AKR1C3 CMTM6 PALM2AKAP2 SPHK1 KDM4B POLD1 C1RL CTSZ CFLAR SLC39A1 HAPLN3 TSPAN33 FOS PPIL4 PAXX GSTP1 ANXA2 SYTL4 SOCS3 RPLP0 PLEKHF1 PTPRCAP PROCA1 POP5 RPLP1 LAPTM5 MAPKAPK2 GFPT2 LAMA5 CDK2AP2 PGF MFHAS1 BCAT2 APAF1 IRF1 WHR1 MEGF11 TLE3 RRAS AQP1 RBM38 ID3 TGFBR2 STAT3 DHRSX PODN RPS19BP1 LTBP1 IL6R C1QB POR ATP6V0E1 CBLB TMEM219 ZNF395 CSRNP1 DRAM2 FERMT3 SCRIB EEF1A1 TIMP1 CD40 SLC25A1 PLAT SLC15A3 BCL10 EHBP1L1 RPS4X WIPI1 EPS8L2 PC ATF3 MEF2B TP53I13 PPP1R18 MGP GADD45G NME3 BTBD19 CD37 LIMS1 PINLYP TGFBI SERP1 OSMR LAIR1 GPX1 CYFIP1 CAV2 SERPINA1 RPL30 FBXL8 BCL3 EIF4EBP1 RNASE6 FTL GTF2H2 ABCB7 PARD3 DENND3 RPL38 FAM229A SLC35F5 BCL7C SQSTM1 PLPP4 SPSB3 ENGASE HSPB1 REXO2 SMAD6 PIAS4 RHBDF2 NUPR1 TGM2 SELENOK RNH1 A4GALT DEF6 PACSIN2 HYI NUDT1 HDHD3 FOSL2 AEN VSIG4 ZCCHC8 TNXB ECE1 HILPDA IFI35 PYGL TMED9 TAGLN2 PLXNB2 UNC13D HLA-DRA GTPBP6 TSPO IFITM1 AK2 PHLDB3 SORBS1 PIEZO1 RPL19 SRARP STX4 MTHFD2L CSNK1E MT3 ZC3HAV1 RAB13 PRKD2 BTG3 HLA-DMA NBEAL2 FHL3 GPSM3 TRIM56 FHIP2B LMNA PIM3 PAPSS2 FBF1 MFNG SRGN RASIP1 HAP1 SHKBP1 PPIC ARAF SRRM2 CCL2 PSMB9 PTPN13 MAP3K3 H2AX RPS23 LPIN1 LHFPL2 SHC1 WWTR1 PLA1A SH3BP2 FAM181B ABCD4 PAK2 SIX5 CX3CR1 PHPT1 IRF2 LIMK2 UNC93B1 PPIB RELA DAZAP1 ICAM2 MYH9 JAG1 ANXA1 ADAMTS9 VIRMA MMP14 CD164 CTNNA1 LMTK1 AFMID PRRX1 FABP5 TGFB2 FAM181A FZD4 ENTPD1 AMPD3 TMEM176A METRNL STK3 RPL11 PLAAT4 ETS1 CSRP2 ALDH16A1 NFKBIB GIMAP5 PYCARD PRCP HPS3 DDX39A PTMA ACSL5 MXD4 ST3GAL1 MAGT1 RAB8A HSCB PMP2 KATNA1 SLC31A1 NAA38 TREM2 SLC39A7 PLEKHO1 MCL1 STXBP2 UBALD2 GFAP MAP3K20 KCTD20 GBGT1 SH3BGR SIPA1 TMBIM1 INTS13 GMIP CASP1 PCGF5 SERPINH1 SERPINB6 DOK1 SLC38A10 ZNF710 TUBB6 HLA-DMB GPR146 CYBA FAM110D RRAS2 ABI3 GNAI3 TYK2 SMC5 PEDS1 MAPK8IP1 BTG2 EIF3B FUZ PXDC1 NME6 KDELR1 CFAP90 MCMBP SYNGR2 RPL5 MT-ND4 GNA12 BAMBI APOL6 RIN3 HCLS1 STAT6 CD82 AGFG2 EIF2B4 IFI16 LDLRAD3 EBI3 MPZL1 ABHD3 ACSL1 SEC11A MECOM WDR45B NAGA SLC35F6 C19orf81 NMI TNFRSF6B RGS3 IRF3 PPFIA1 NME4 HEBP2 APOLD1 RPL39 RPL23 HLA-DQB1 TRIM21 DBI CSF1R YBX3 PARP4 PFKFB4 CSF3R PNP TIPARP GLIS3 TPM4 ADAMTS4 ATF4 TMEM255B PLAUR FUNDC2 COLGALT1 ANXA5 MIDN IFI30 LSP1 INPP5D TMED10 ENKD1 SERPING1 PNPLA2 TGFB1 SLC50A1 LILRB1 RPS6KA1 NQO1 ICAM3 FOLR2 KCTD12 C2CD2 TGFBR1 PARVG CHST3 MDFI FXYD5 ENO1 DPP3 ARRDC3 KMT5C ITPKB CCDC159 PRDX4 TMEM119 MIIP AKAP8L COLEC12 TMPRSS3 FPR1 POLA2 TFEB LMAN2 TNFRSF1B RPL18A EMP2 C1QC HIC1

Column: 41398_2020_1175_MOESM2_ESM.xlsx-SupplementaryTable3-Ensembl
Caption: microglial modules were all robust: the component genes of each module (see Supplementary Table **4**)  Supplementary table 4
Genes (1381): ADORA2B ECSCR SLC25A1 HEXD GPR35 DDAH2 ACSL5 SFMBT2 RPS27L ECE1 NFATC4 TRPS1 PHPT1 TMEM150A FXYD3 HAT1 AGTRAP DOCK6 LLGL2 EDEM2 ARRDC2 HELZ2 LTBR SERP1 ATPAF2 CCDC159 POLD1 RHOB CNPY3 CD59 TIPARP NFE2L2 BGN BOC LPAR6 STAC3 BMP1 BET1L POR RAB20 HLA-DRB5 CDC26 APAF1 PFKFB4 PODXL PRR5 C3 CDK4 CD58 ZNF121 SP110 BNIP2 CEMIP2 VPS37B ARHGAP9 NCF4 TINF2 SLC52A3 PHACTR4 TRIM28 COL4A1 CD74 TSR3 LAMC1 TYK2 S100A8 RHBDF1 RGL2 PRAM1 BTBD19 TMEM164 PSRC1 STAT3 HDHD3 INTS13 RPS19 GNG11 FZD9 CFLAR PRDX1 SCRIB SWI5 STAT5A STYXL1 HSD17B10 ATP11A EIF4G1 RRP8 KDELR2 PLIN2 DCXR PLIN3 PCGF5 IFI30 RUBCNL RBM38 STX4 GMPR HBEGF SERPINA3 IL18 ATOH8 UXT RHOC SNRNP70 SMPD1 C1QC SPI1 IL18BP VKORC1 LILRB4 MRPL51 TRABD ARFGAP3 RPS10 FNTA ANOS1 CPVL WDR45 LY86 TCIRG1 CRYAB SIGIRR MXD4 IL27RA SLC7A2 TTC7A DPP7 HSPB8 ADAP2 MECOM JUNB FAM20C NAALADL1 RIT1 TMEM259 PGF LYN STOM FUZ EHBP1L1 PAQR4 DHX9 SERPINH1 CALCOCO2 RNASE2 MCM3 TSPO RGS1 CYBA RAMP3 SPP1 SCARA3 A4GALT CDKN1A RGS19 HAVCR2 SEMA4C VSIG4 RHBDF2 CD164 DAD1 SCARF1 PPIB CHPT1 SLC39A1 VAMP8 CMTM3 FCER1G HLA-DMA ACOT9 C1orf54 IRF7 CD151 NUDT1 NCF1 PTPN6 SNRPG ARHGAP29 AAR2 TMC8 KDM4B F3 KIAA2013 TFE3 APLNR MOB3C GNLY TRMT10B AKNA LEF1 PINLYP TRIM25 MTFP1 CASP4 PLAAT4 PPIF GSTP1 CRISPLD2 NUP98 SLC1A5 DPP3 DST TMEM43 MCM5 SAP30L C1QTNF5 GMIP ZNF790 RPL23A MKNK2 CDC42EP2 DMPK EHD1 GLIS3 TBC1D1 IFITM2 IL4R JAG1 ZFP36L2 CD37 CTNNA1 YTHDF1 SGTA H2AC6 NAGA PDGFA HERC4 TRADD PFKFB3 SOCS3 JPT2 GLA POLR1H PLOD2 LMAN2L CLK3 ALOX5 PGAM2 ABI3 DCAF5 CSF1R REEP4 BRMS1 GTF2H2 ACKR1 IGFLR1 PALD1 TMEM41A GEM MAPK1IP1L PIAS4 NOTCH4 ZNF652 TRAM1 ZNF581 NKX6-2 COLEC12 SBNO2 CSRNP1 ADD1 ADAMTS1 BCL10 DNPEP ETNK2 TMEM54 PROS1 TRIP10 FABP5 SAMD4A HSCB PRKX VGLL4 S100A16 PFN1 ZMAT5 LSM2 GPX1 IFNAR2 LAIR1 PXN TMEM51 SLC25A37 PDPN SLC9A9 CHST3 FOS MAMDC4 IDH1 ZNF395 LGALS3BP TMBIM1 SCAMP2 PERP P4HA1 HSD17B7 CORO1B ALDH16A1 FADD FBXW4 PNPLA8 CASP6 IMPA2 POP5 CHST6 ZIC1 SYNGR2 NME4 PPFIA1 TNXB CASP1 MTA1 BCL7C NRN1L CYP27A1 MAP3K8 HSPG2 PPP4C IRF2 XRN2 TEAD2 GPR146 MT2A ECI1 FCGR2A GIMAP4 PLAUR NRM PLXNA3 ERF EHD4 C1orf198 FCGRT ZFP36L1 UNC93B1 ELOVL5 SHARPIN PLSCR1 ASCC3 FUNDC2 CFI ATF4 CAST PSMB9 ITPKB RPS4X PML STT3A LHFPL2 PGAP6 OXTR RNF19A SEC11C PTPN12 MAP3K20 PRXL2C IL6R CMC4 DPF2 HLA-DPA1 STK17A TGFB1 UBALD2 IST1 IER3 TP53I13 COMMD6 RIN3 ITGA10 SHC1 CACFD1 GUCD1 MFAP3L SUSD6 TMIGD3 SLC35F5 KCNE4 NINJ1 HEBP2 SH3GLB1 SNAP23 GPSM3 SYDE1 NTRK3 GYG2 NFKB1 GALNT10 LACTB ATP6V0E1 BTG1 LCA5 RNPEPL1 CLDN5 ITPKC UGDH CSRP2 SPPL2A MS4A7 RPL12 TEAD3 PGGHG DLG5 IFITM1 PHLDB3 NOS3 EIF3B TFEB VWF FGF2 CCDC88C FCHSD1 CD63 YBX1 DEF6 TMT1B AFF1 ANGPTL4 PNPLA2 TLN1 KATNA1 SNX9 CD14 SHISA5 STARD8 CCDC50 PODN SOX7 WHR1 GLIS2 POLDIP3 PIR HSPB1 SAMHD1 LGALS9 RAP1B RING1 SIPA1 CSNK1E AGER GTF3C6 TNFRSF1B RPS11 GADD45A GFAP DDB2 IFNGR1 SYTL4 TYMP MAP3K3 DENND3 APOL3 CDC42SE1 BCAT2 AK2 KCNMA1 TNFRSF10B WWTR1 ABHD3 NDOR1 ZNF207 CC2D1B SEMA3F SLC39A7 SLC52A2 ANXA5 TSPAN4 ARHGAP45 STING1 CCNL1 PC APOL1 TBXAS1 HMOX1 GMFG PRR14 BCL6 TBC1D2B ANO6 DYNLT1 C1orf162 PSMB8 RASL12 FES SPSB1 SLCO4A1 ARHGAP4 ARHGDIB SYNM ANGPT2 BRD4 BRAT1 RPL29 MAPK4 AKAP8L RPS2 MICALL2 ORMDL2 ATL3 LRMDA KPNB1 MMP14 SAP30 RAB32 RNF144B SELENOK TPM4 SLC29A3 CX3CR1 ST6GAL1 GNAI3 NEDD9 TPRA1 HILPDA RPS25 WDR1 PTBP1 UAP1L1 VIM CFH S100A10 RGS10 TMBIM4 HAP1 LPIN1 NRP1 CCNK CNN3 CCDC167 RNASET2 BAZ1A CAPG ZNF394 CD99 FBF1 TMPRSS3 RNH1 DEPP1 PIGA CEP70 RNF114 SMURF2 UPF1 GPNMB CLN3 PHLDA3 CYB5B LRRC32 CRACR2B SYT17 RPL13A ZFAND6 PARP9 HLA-E MARK3 RPL10 APBB1IP PLXNB3 RPL13 ITPRIPL2 MED30 C19orf81 IL3RA GBP4 TP53 SERPING1 FAAP20 ANXA2 HGF CDH5 WIPI1 IL1R1 RPS5 EMP1 BAMBI C8orf82 VWA5A MAFF KLF7 PABPC1 CDK2 FHIP2B PAK2 PPP1R13L EMP2 SEPTIN9 CIAO2B RPLP1 PLOD1 SLC7A5 TSPAN33 PACSIN2 MINK1 SLC3A2 PTP4A3 AFMID RPL18A FAM110D MEGF11 UBXN2A CHST12 EPHA2 MCMBP FGFRL1 CASP2 CTSD SPARC DBI COL27A1 PARD3 IFRD1 C9orf78 WBP1L PRCP PPP2R3B CLEC2B GIMAP5 ALOX5AP CTTN COA4 CRIP2 SERF2 ABCD4 SPTSSA ZNF274 ADAT3 AKR1C3 SLC4A2 OGFRL1 GNAI2 ORAI3 STC1 SRARP PRKD2 MUC1 LPP ITGA6 SLC35A4 FBXO30 MACF1 S1PR3 ADAMTS4 IL15RA LAMTOR4 ENO1 TTC38 TAP1 ISG20 ICAM2 FAM229A EFNA1 ABCD1 NT5DC2 AP3B1 HLA-DRB1 HIC1 TNIP2 CDC42EP5 GTF2A2 TXLNA BRI3 CDKN2A ETS1 LHFPL6 MSN MAP3K11 CAMTA1 PARP4 PKNOX1 DERA WAS PIM3 TMEM115 CDK2AP2 PTDSS2 NQO1 TSPAN14 FRMD8 TMEM140 LSP1 MGST1 RPS3 C1S TLE3 MVB12A HIF1A SIX5 MTA2 ABCB7 AIF1 RPS12 CD82 EPS8L2 METRNL AEN IL33R GADD45G SQOR BHMT2 KCTD12 AMPD3 SH3BP2 ZNF710 EIF3G RRAS2 LMOD1 METTL16 POLA2 KHNYN LMAN1 TUBB6 DENND4A MFNG ARRDC3 FHL3 LRRC3B MAGT1 SERPINA1 FYN PLEKHG2 MVP RAMP1 IL17RA YKT6 MTHFD2 NME1-NME2 GNG5 MAPRE1 SLC35D2 MT3 STX2 HSD3B7 DONSON TGFBI KCTD20 CENPB RHOD PDE9A ELOVL7 LRP10 IFI35 RHOG TNFRSF1A FGFR1 ARHGAP22 RACK1 NMB STX10 VASN SPSB2 ARID3A CLU RPS16 LZTS2 CACHD1 MYO1F RELA FAS RILPL2 TRIM21 PTPRCAP APOLD1 LRRC42 TREM2 TRIM4 STAB1 HPS5 PTTG1IP MT1M TM9SF1 EIF4EBP1 SLC44A3 NBEAL2 SSR3 GFPT2 PROCA1 FCGR3A PXDC1 RNASE6 ALG12 WIPF1 TMEM147 ARHGAP27 NXT1 RAB8A SMIM3 CHD4 CYSTM1 B4GALT1 POLR2L NFKBIA TGFBR2 C4A GTPBP6 ENTPD1 PTPN1 TPT1 CNN2 TRNAU1AP DTX2 GNA12 STXBP2 SLC31A1 RNF135 DUSP23 OSGIN1 GATAD2A SRGN SMG6 HNRNPC RPS6 HLA-DMB ICAM1 CSF3R ARPC1B S100A9 SLC50A1 TAP2 FKBP5 GBP2 RAB3IL1 FGD2 CKLF PYGL PPIL4 C1QA HAPLN2 MYO7A IL13RA1 CSTB GADD45B ATG4A MAD2L2 PSME4 FKBP15 RPS9 HLA-F SLC19A3 TMEM109 RAB13 ARID5A ASAP3 LMAN2 F11R PMP2 CTSZ MAPKAPK2 IRF1 HPS3 MINDY2 SEC11A TAB2 PLEKHO1 B2M GNS SFT2D1 CMTM6 EMCN IFRD2 HLA-B GGA1 LY96 LTBP1 IRF5 GYG1 STK3 TAPBP TMEM119 SIGLEC10 LONRF3 MYOF TAGLN2 DHRS13 DRAM2 IER2 IRF9 ITGA5 DPYSL3 ARAF FHOD1 COTL1 LPCAT1 PYCR1 PLEKHG1 RPS24 CBLB RBM6 CYBC1 TMED10 CLIC4 OSMR VAV2 AKAP10 KDELR1 UBE2L6 FOSL2 KMT5C POMT2 SSH3 GNL3L GRAMD1A ITGB2 SMC5 RGS3 TEP1 CFAP90 SQSTM1 DLL4 NME3 H2BC21 ICAM3 TIMP1 PALLD EBI3 SERPINB1 CDKN1C H2AX FBL COL4A2 CRTC2 RPS7 LITAF PLEKHF1 MS4A6A RAB43 PRSS23 FZD4 PLP2 ITSN1 SEC61A1 FOXF1 LILRB1 NIBAN2 RPL39 BAG3 VSIR SPR HLA-DRA RBPMS IRF3 IRAK4 LSM8 FAM53B DHRS4 UBTD1 LMO2 USP39 CREM CDH23 MAP3K6 TMEM219 EPS8 PSME1 BCL6B UCP2 MTHFD2L ABHD5 MGST2 WDR45B TMEM50A ITGAX TMED9 RPL38 SLC25A39 HAMP PDE4B C2CD2 CCDC88B HSBP1L1 SPACDR FERMT3 CSF2RA RALGAPA2 TSPAN31 NDRG1 RPL19 SH3BGR MLEC SPSB3 MYL12A NAMPT TRIM56 NXN LDLRAD3 IFI16 MIDEAS AGFG2 TPST1 AQP1 SPG21 TRA2A PARP14 SERPINB6 FOLR2 TGM2 PLA1A FTL PSMB1 DTYMK IRAK1 RBBP7 LDLR CALU HLA-A SH3TC1 HLA-C STAT6 CCNG1 CD300A BACE2 INSR PLAT GALNT2 CLIC1 S100A6 ID3 FLT1 RPS19BP1 BIN1 MYH9 RPS13 PLD4 SIK1 CD40 ABHD4 SPHK1 RPL5 NPC2 WASF2 RPS27 WDR81 PARP12 PARVG KCNJ8 GBGT1 GNA14 HNRNPF TCEAL9 EEF1G PHB1 SSR2 ZFP36 FXYD5 MFHAS1 PKN3 NME6 ITPR3 KRI1 MED11 FAM181A TMEM176A ZBED1 ADCY4 SLCO2B1 SLC35F6 HLA-DPB1 AEBP1 CCDC9 CHD7 HYI GJA4 ENTREP1 NUPR1 TGIF1 SH3BGRL3 TRAF3IP2 HAPLN3 SHB DTX3L PELI1 CCL2 GALNT15 MGP RPLP0 EMC8 CBFB CD55 KLHL21 EIF4A1 FIP1L1 HVCN1 DCN IGFBP7 FAM89A GRN PLPP4 HCST FSTL3 NEK6 MT1X PEDS1 PRDX4 C8orf58 TIPE2 SRRM2 SCARB1 TRIM14 PLXNB2 CTSC ADGRL4 DTNA CXCL2 MUTYH FBXL8 C4B HS1BP3 MLKL CD44 EMP3 BCL3 MPDU1 GJC2 MOB3A ACSL1 MTHFS OTOS EBF4 SAT1 LMTK1 SLC15A3 PATL1 PNP CD163 TNFRSF6B COLGALT1 DUSP9 EEF1A1 MAPK8IP1 CSF1 P3H1 TNIP1 EIF2S2 H2BC5 CHMP4A RPL18 APOL6 DERL2 BCCIP RPS18 RPS23 ACSF2 SLC38A10 PTH1R MMRN2 SLC39A8 GTF3C5 GSDMD TNFRSF12A ATF3 PTPN13 DNAJC1 HSPA1A S100A11 RRBP1 HEYL DDX39A RGL3 PHC2 NECAP2 SP100 BAX TGFB2 SMAD6 DAB2 PGPEP1 CUL4A ZNF703 COL18A1 LYAR EVA1B DOK1 PPIC RPS6KA1 HIPK3 GCK DHRSX SLC25A43 RPS17 NRP2 FGF11 VASP PNRC1 RASSF1 NUDT5 ACTA2 SLC11A1 PYCARD RPL30 TGFBR3 FAM181B MIIP PAXX PPP1R14B ENGASE HPN TMEM255B LGALS3 PLXND1 MPZL1 TMEM176B GABRE INPP5D ST3GAL1 TRIM47 LRCH4 HDAC7 H3-3B UIMC1 PPP1R16A SELENOS LIMK2 CASP7 SEC13 C2orf68 RPL22L1 RPL23 MAP4K1 AIDA CAPS STK10 RALGDS VAMP5 PSTPIP1 C1QTNF1 LAPTM5 DNAAF5 CHI3L1 P4HB NECTIN2 SHMT1 CXCL16 AFF4 HCLS1 LMNA NFKBIB LIMS1 LAT2 CAV2 BST2 ZC3HAV1 SHKBP1 TMEM35B SLC1A7 SSR4 MAN2B1 MAOB CD68 TGFBR1 PTMA ZCCHC8 GPANK1 PTPN9 IFITM3 CYTH4 JMJD6 SYS1 CD4 LCP1 REXO2 HLA-DQB1 ZNFX1 MCL1 OGG1 TUBA1C PLCE1 KCNN3 PAPSS2 LAP3 GBP1 ADM5 NFATC1 CRELD2 SELENOM FPR1 BTG2 KCTD3 BTG3 MIDN H1-2 UNC13D HCK RADIL GPR4 LYL1 SERTAD1 ENKD1 SORBS1 ARHGEF10 SLC2A5 PNRC2 RPL14 CSF3 EIF2B4 TYROBP KRTCAP2 SLA CP CARD16 RBMS2 FAM120C ACADVL NDUFAF8 SEC61B EEF1D FSTL1 NUMA1 LST1 CHSY1 SPATA13 KSR1 METTL25B RPL11 EHD2 GTPBP2 YBX3 VIRMA C1RL FLNA ACTL6A ROM1 SCIN RASIP1 ZNF410 NLRC5 RPLP2 ATN1 XKR8 PDLIM2 GYPC ANXA1 AKT1S1 EMILIN1 EFNB1 PIM1 ANAPC11 SERTAD3 YAP1 PRMT2IP PDLIM4 TMEM258 RELL1 NFKB2 ADAMTS9 MAP2K3 PEA15 DAZAP1 FGR THEMIS2 MAFK SNX33 C11orf96 TM4SF1 FN1 PGCKA1 PIEZO1 OST4 IL10RB LTBP3 MYL6 NMI FLT3LG LAMA5 RPL22 PRRX1 RRAS PCOLCE MYD88 NR1H3 CALR TJP2 PPP1R18 SLC43A3 BTN3A2 ACVRL1 RPN2 PKN1 C1QB B4GALNT4 FYB1 RPS15A MATN2 MDFI

Column: 41398_2020_Article_1175.nxml--Gene
Caption: cortical tissue is also strongly associated with activated microglial counts and cognitive decline (Table **3**)  Top ten genes in module 5 that are most associated with a combined score for association with activated microglia and cognitive declineNBEAL2ARRDC2DDX39ACC2D1BVASPS100A6LZTS2MAP3K3TRABDTBC1D1
Genes (10): ARRDC2 TBC1D1 MAP3K3 CC2D1B NBEAL2 LZTS2 S100A6 VASP TRABD DDX39A
